Paper: PMC12188705 (part 1 of 2)
Source: Rummagene, which extracts columns of genes from supplementary tables. Genes are given as human symbols even where the study used another organism, and not in the table's order.

Column: msphere.00110-25-s0007.pdf-27-ITGA1
Genes (37): ABCA1 ABCC9 ATP8A2 AVIL BAZ2B CCDC14 CCDC7 CD226 CEP290 CLIP4 CTH ERAP1 FNBP4 GPHRB IFIT1 IGIP KCNQ3 KDR KIZ MAB21L3 NAV3 NPIPA5 NR4A2 OFD1 PHEX POC1B-GALNT4 RFX3 RRAGB SLAMF7 SP140 SP140L TMEM225B TPR TRMT11 VEGFC WDFY2 ZDHHC11

Column: msphere.00110-25-s0007.pdf-36-PHF14
Genes (41): ACAT2 ARMCX4 ATG16L2 C5orf63 CEACAM1 CFH CSPP1 DMTF1 FAM221A FSD1L GPCPD1 HELB HMGN5 KDM7A LOC102723564 LOC107985915 LRP8 LYPLAL1 MCEE MPDZ MTHFD1L NOL8 NOXRED1 OXNAD1 PCCA PFKFB4 PLSCR1 PRR16 RABGAP1L RBM6 REP15 SCART1 SETD5 SLC7A11 SVEP1 TTLL5 TVP23C USP53 UTP25 WDR27 ZNF75D

Column: msphere.00110-25-s0007.pdf-37-VWDE
Genes (38): ADAT2 AREG ATR BLTP1 C11orf91 CCR4 CD163L1 CFB CNPY3-GNMT CSGALNACT2 CWC27 CYP27B1 HERPUD1 ISG20 LRRFIP1 MMP1 MSANTD2 MSS51 MYH15 NCEH1 NCF2 NDUFS5 NPIPB11 PACRGL PCID2 PDCD5 PLA2G4A PLPP3 POLQ SYNE2 TASP1 TBC1D8B TDRD7 TMEM39A URGCP-MRPS24 ZBTB49 ZNF470 ZNF792

Column: msphere.00110-25-s0007.pdf-38-LOC105376093
Genes (38): ABL2 ADGRA3 AK5 ANXA10 ASPH CCDC15 CCDC82 CEP192 CNST DENND4A EXOC4 GAD1 HECW2 HEMK2 KIAA0825 MAST4 MCPH1 MLH3 NABP1 NBEA NPIPB12 OAS3 RAI14 RCAN1 SCAPER SGIP1 STK36 TCP11L2 TIMM10B UTP14C WRN ZEB1 ZMAT1 ZNF107 ZNF202 ZNF385D ZNF521 ZNF84

Column: msphere.00110-25-s0007.pdf-39-LOC105370841
Genes (43): AGBL2 ANKRD28 CCNB1IP1 CEP135 CEP95 COL4A3 DISP1 DPH6 DPY19L3 EMP1 ENDOD1 ENTPD4 FNDC3A GALK2 ITPR2 KRABD4 LCT LETM2 LOC105375434 LRBA LTV1 MACF1 N4BP2L2 NALF1 NPIPB6 NR6A1 OGT OR2B6 PAQR6 PRDM5 PRPF18 R3HCC1L RNPC3 SLC4A7 SPANXN3 SPG11 SRSF11 SYCP2L WDR70 ZFPM2 ZNF195 ZSWIM6 ZZZ3

Column: msphere.00110-25-s0007.pdf-42-BTF3P16
Genes (45): AGPAT4 ANKRD10 ANTXR2 AP3M2 APLF ARMC2 C1orf162 CAPRIN2 CCDC81 CDRT4 COG5 COX7B DLG1 DMXL2 DOCK10 FAM151B FARS2 FLI1 GCC2 HDX KCNMA1 LYST MAP7 NDUFAF2 NGDN PATJ PFKFB1 PRH1 PTPN2 RAPGEF4 RIMKLB SHPRH SRGN SYNE1 TASOR2 TM4SF1 TMF1 TTLL3 ZBED6 ZCCHC18 ZNF143 ZNF169 ZNF460 ZNF700 ZNF83

Column: msphere.00110-25-s0007.pdf-44-LOC101930370
Genes (48): ANKRD12 ANKRD26 BEST3 BRCA1 CCNL1 CCNT2 DPY19L2 ENTPD7 FBXO38 FOXP1 HSP90B1 IARS1 IKBKB ITPR1 KANTR KHDC4 KIAA1328 LACC1 LEO1 LRGUK LTF MAML2 MDN1 MGA MOV10L1 NIPSNAP3B OTUD4 POLA1 PTBP2 RBM5 RNF169 ROS1 RPL11 SETD4 SLC22A1 SPRY3 TARS1 TBC1D3G TDP1 UBAP1L UGGT2 VPS8 VTI1A WARS1 XKR6 ZBTB38 ZNF117 ZNF133

Column: msphere.00110-25-s0007.pdf-45-PARP12
Genes (49): ADPRM AKAP12 BDP1 CD83 CDH13 COG3 DDX31 DUSP5 ENTPD5 ERO1B FAM227A FUT8 FYRD1 ICE1 IFRD1 INVS KCNQ5 KDM3A LAMA1 LAP3 LCP1 LOC102724117 MTHFD2 MTIF3 NAALADL2 NDUFAF7 NFAT5 NFKB1 PLAU PPP1R21 PRP4K RPL26 RPS24 SNAI2 TAF1A TENT2 TMEM161B TTC13 TTC21A UBN2 VEGFA YPEL2 ZC3H15 ZNF267 ZNF343 ZNF354B ZNF564 ZNF701 ZNF875

Column: msphere.00110-25-s0007.pdf-46-NUCB2
Genes (49): ADGRB3 B2M BCKDHB CCNH CEBPG CNTLN CRYBG3 DIAPH2 EFNA5 ENOSF1 ETS1 GLRX KCNJ15 KDM5D KTN1 LIPG LNP1 LNPEP MTAP MTHFS NPIPA7 PIKFYVE PLCXD2 PNN POLI POLK PPFIBP1 RAD50 RANBP17 RASA2 RBM39 RIC8B RPAP2 SERPINB7 SLFN13 SPIDR TBC1D15 THOC2 TRIP11 TRPV1 TTC21B VPS13C VPS13D ZFP37 ZNF331 ZNF37A ZNF41 ZNF507 ZSCAN30

Column: msphere.00110-25-s0007.pdf-47-NEDD4
Genes (56): AFG2A AKAP3 ARGLU1 ATP10D ATP5F1E ATXN7L1 AVL9 BAZ1A BTN3A2 C1S CENPP CFAP53 CHIC2 CUBN ELF2 ESF1 EYS FIG4 FNIP1 GABBR1 GALNT7 GBP1 GLYATL2 HMGCR KBTBD2 KCNAB3 L3MBTL3 LRCH1 MEF2C MET MIA3 MON2 MSH5 NLRP3 PRDM8 PTPDC1 PTPRM RNF6 RNMT RPGRIP1L SCN8A SCYL3 SLC25A26 SLC27A3 SUCLG2 TGDS TPK1 TRIT1 TRMO WDR43 ZC3H6 ZC3HAV1 ZNF519 ZNF670 ZNF721 ZNF814

Column: msphere.00110-25-s0007.pdf-48-ANKRD50
Genes (55): ASH1L ATG7 BPTF CASP8AP2 CDK17 CDK5RAP2 CHD9 CPT1B DCUN1D2 DDX10 DHX35 EML5 EPC1 FBXW7 FRMD4A GALC GRIK2 GTF2IRD2 IL12A IL6ST IVNS1ABP KLF7 LGR5 LRRC28 LSG1 MTERF4 MTRF1 MYO5A NOAZFP NT5E PARP6 PDP1 PHF3 PIK3C3 POLD3 PPP1R1C PSG5 PSPC1 RPS6KC1 RSRC2 SBF2 SEMA3C SERGEF SLC4A5 SMC6 TBC1D3E TDRD3 TFAP2E TFPI THG1L TTF2 USP32 WIPI1 ZNF44 ZNF780B

Column: msphere.00110-25-s0007.pdf-50-NCOR1
Genes (54): ACACA ANAPC10 ARFGEF1 ARL17B ARMC9 BNC2 C9orf72 CCDC144A CLCN5 EDN1 EVI2A FANCL FBXL2 FKBP15 GOLGA8O GTF2IRD2B HERC4 HMGCS1 JMY KLF12 LOC105374298 LONRF2 LYAR MB21D2 MTRR MYNN NCK1 NIPBL OARD1 PAXBP1 PCNX2 PLEKHA1 PRMT9 QTMAN RAB3IP RAPGEF6 RGS5 RSRC1 SCLT1 SELENOS SLC25A37 ST3GAL3 STC2 SYF2 TLR4 USP3 USP54 ZBTB20 ZDHHC6 ZFYVE16 ZNF550 ZNF565 ZNF804A ZNF860

Column: msphere.00110-25-s0007.pdf-52-UIMC1
Genes (56): AGO4 AK9 ALPK3 AP1G2 ARHGAP18 BTN2A1 C8orf48 CCAR1 CDC26 CEP112 CLSPN COL12A1 DENND11 DOCK2 DYNC2I1 EIF3A EIF4G3 ENOX2 EPGN ETV5 EXOG GNL3 KLHL24 LARP1B MCF2L2 MED12L MIA2 MOK NEMF NLGN3 NMNAT2 NSMCE2 OSMR PID1 PIGA PLB1 PMS1 PRDM10 RAB13 RAB6D RBBP6 RPS4Y1 RUFY3 RWDD2A SECISBP2 SPIN2A SRSF5 ST3GAL5 TSC1 ZDBF2 ZNF165 ZNF182 ZNF26 ZNF473 ZNF57 ZNF674

Column: msphere.00110-25-s0007.pdf-53-SRBD1
Genes (53): ABCC2 ACSL4 ARL13B BBS4 BEND7 BTAF1 CDHR3 CEP162 CFAP36 CFLAR CHRNA10 CLK1 DPYD DYNC2H1 DYRK1A ELP2 EXOC2 FAM156B FNDC3B GEN1 GOLGA5 HLCS IK IL18BP LARS1 LEKR1 MAP3K4 MARF1 METTL3 MITD1 MORC3 MRPS31 NAA35 NASP NBAS POGLUT1 PSMD7 REV3L RMDN2 SIGLEC15 SLC28A3 SLC35G2 SNX24 ST3GAL6 THSD7B TM4SF19 UQCRB WTAP ZBTB43 ZNF226 ZNF551 ZNF736 ZNF852

Column: msphere.00110-25-s0007.pdf-54-GPR68
Genes (63): ACP6 AKAP10 AKAP6 ALMS1 ASAH2 ASCC2 ATF2 BSCL2 BSDC1 CCDC169 CDCP1 CDH12 CHMP5 CLCN6 CRTC3 CYB5R5 CYLD DHFR DICER1 DNTTIP2 EPB41L2 EZH2 FMNL2 FTO GATAD2B GIGYF2 GON4L ITGA11 KCNJ2 KLHL2 KRIT1 KRT34 LEPR N4BP2 NBPF3 NDNF NEDD9 NFE2L3 NPIPB5 PAK1IP1 PMF1-BGLAP PNPT1 POPDC3 PPIB PRKACB RGPD6 RILPL2 RNF10 RSPH4A SEC22B SH2B3 STX5 TBCK TES TNFRSF21 TOPORS TRPS1 TYW1 UTP14A ZMYM6 ZNF608 ZNF69 ZUP1

Column: msphere.00110-25-s0007.pdf-55-SMPDL3B
Genes (58): AK4 ARL16 ARL4C ARLN C12orf57 CAMKK2 CCDC92 CCDC9B CIAO2B CRAMP1 DAP DIXDC1 EFTUD2 ENTR1 F2RL2 FAM89A FILIP1 FNTB GLB1L GNL1 HAX1 HIP1 HIRIP3 HLA-DPB1 HMGN2 IFT70A IRS2 KDM2A LCMT2 LGALSL LRRC57 MAGEA12 MDFIC NAA40 NELFE OIP5 PPCS PRKAR2A PSPH RASSF1 RDH10 RMDN3 RNF11 SDHA SEPHS1 SGSH SGSM2 SPRED3 TM7SF3 TMEM220 TMEM42 TNFAIP1 TOMM22 TSR2 UBE2D2 ZNF185 ZNF491 ZSCAN22

Column: msphere.00110-25-s0007.pdf-56-HINT3
Genes (67): ACACB AKIRIN1 AKIRIN2 ALDH2 ANKS3 APOBEC3G AR ARHGAP44 BET1L BOLA3 BYSL C12orf75 CASP9 CCDC117 CDC42BPB CEP164 CHP1 CMTM4 COX16 CYP27C1 DDX56 DESI1 DHX38 DNMT3B EIF4E3 EIF4EBP2 FAM50A GALNT4 GCSH GYPC HMCES ITGA5 MAGEA1 MBOAT1 MCIDAS MGAT2 MPRIP MRPS6 MYLIP NCOA5 NREP PEBP1 PERP PEX26 PHC1 PHC2 PIK3R3 PM20D2 POMZP3 POU4F1 PPP2CB PROCR PTPN1 RPS5 RREB1 SH3BP4 SLC3A2 SLC7A2 SNRNP25 SRSF2 TMEM214 TMPO TNS3 UBE2C VPS26B ZFYVE28 ZKSCAN3

Column: msphere.00110-25-s0007.pdf-57-LOC729086
Genes (62): ACVR1B ADAM19 ANPEP ATP5MC1 ATP6V1E2 BMP5 C17orf58 CIB1 CYSLTR1 DCAF7 DNMT1 EIF3F EML2 F8 FAH FAU FBXO10 FCRLB FDX1 GALT GINS1 HACD1 HACD2 HM13 IFT140 INAFM2 INKA2 KCNK6 KCTD10 KIF21B KIRREL3 LMAN2L MIEF1 MMGT1 NGRN PAF1 PARP3 PCDH7 PDPK1 PIGBOS1 POLR1A PRKCD PSMF1 PTPRQ QSOX2 RANBP10 RMI2 RPL7L1 S100A16 SLC25A19 SLC43A1 SMAP2 STK32C TAFA2 TBC1D25 TMEM171 TMEM64 TOP1MT TSPAN13 VCP WIPF2 ZDHHC9

Column: msphere.00110-25-s0007.pdf-58-MAP3K12
Genes (60): ABCF3 AGAP1 AKAP5 ALDH6A1 ATPAF1 C1orf198 COMMD7 CREBBP CSF1 DDB2 DDIT4 DEGS1 EZR FAM168A GINM1 GSR GSS H2BC4 HASPIN HOXB6 KLHL36 LARP1 LDLR LIPH LSM2 MMP2 MPC2 MRPL30 NISCH PBK PCDHB13 PEA15 PHB1 PIGO PSD4 RHPN2 RNF135 RPS15 RRAGD SKA1 SMARCC2 SPATA18 SPOCD1 SPRING1 TAF10 TBC1D14 TIMM22 TMED9 TMEM150A TMEM39B TTC7B TUBA1B TYMS VRK3 WDR91 WIPI2 WWC1 ZCCHC14 ZDHHC7 ZSWIM1

Column: msphere.00110-25-s0007.pdf-59-CYB5D2
Genes (64): ACSF2 ADGRL3 AKAP8L ALAD AMBRA1 ARL6IP1 AURKB BAZ2A BCAP31 BHLHE41 CAVIN2 CDS1 CENPA CGNL1 CHRFAM7A CLCN4 DDX41 DENND2C DNAJA3 DNAJC11 DPYSL2 DSG3 DUSP3 H2BC5 HNRNPD ITGB5 KAZN KIAA1191 KYAT1 LDLRAD3 LITAF LMTK2 MEGF9 MPP7 MRPL11 MTMR14 NADSYN1 NPHP4 NXT1 OBSCN OLR1 PCBP2 PDCD2L PDE12 PGRMC2 PIF1 PLEKHH1 PRR7 QDPR RAB30 RELL1 RPL13A RTEL1 SAMD4B SAT2 SEMA4F SF3B2 SLC25A4 SSTR1 SSU72 TCFL5 TECPR2 TGM2 TMEM71

Column: msphere.00110-25-s0007.pdf-60-VIPR1
Genes (56): ABHD4 AFMID AP4M1 APEX2 ARMCX2 BICD2 C6orf136 CAMK2N1 CCDC190 CCDC51 CCN1 CDH4 CHAF1A CNTROB DHRS2 DNTTIP1 EBPL EEF1G EMP2 ENAH EPS15L1 FAM193B FAM222B FXYD5 GLYCTK GNG10 GOLGA3 HAUS2 IL17RA KLLN KMT5A MECP2 MEF2D MIEN1 MIMS2 MNMIP1 PIP4K2B PITPNC1 PLAC8 POC1A PORCN PRSS53 PRXL2C PTCH1 RNF220 RUNX1T1 SF3B5 SLC16A2 STAT3 TMEM185A TXNL4A UROD VILL WDR4 ZNF101 ZNF689

Column: msphere.00110-25-s0007.pdf-61-BRPF3
Genes (56): AMFR ATP8B2 ATXN7L2 BPHL C19orf12 CD14 CERS2 CLDN11 CNOT11 CTSB DDX28 DMAC2 DND1 DTD2 ENO2 FIS1 GBA1 GINS4 GPN2 ICAM3 IQCN KCNH1 LHX4 LPCAT4 MCM7 MINPP1 MRPL2 MXRA7 NDFIP1 NFE2L1 OSBPL7 PAMR1 PCK2 PI4KB PLEKHN1 PPP1R3D PRR5L RASSF2 RNF122 RRBP1 SERTAD4 SHROOM3 SP2 SPARC SPOCK2 TACO1 TMEM101 TMEM217 TMEM236 TNC VIM VMA22 VOPP1 YBEY YPEL3 ZNF681

Column: msphere.00110-25-s0007.pdf-62-ANXA11
Genes (59): ABCC10 ARHGEF39 ATG4B C1orf115 CAMK1D CAPZB CD34 CDKN2B CIITA CLCF1 CSNK2B CYB561D1 DCTN2 DNAJB1 DNAJC14 EDF1 ETFBKMT FAM8A1 FTSJ1 GPKOW GTF3C2 H2BC12 H6PD HNRNPM ICMT IGFBP5 IGFBP6 ITPA KCTD2 MAPK4 MEDAG MON1B MRPL43 NNMT NR4A1 PABPC4 PARS2 PGP PICK1 PIH1D1 PLEKHA2 RASSF5 RRP1B S100A10 SIM1 SMPD2 SPAG4 SRCAP TAP1 TCAF1 TRAM2 TRERF1 TRMT1 TUBA1C UBN1 UNG ZNF385B ZNF723 ZNF786

Column: msphere.00110-25-s0007.pdf-63-PSMG3
Genes (57): AAR2 ABAT ARID1A ATRIP BASP1 C11orf24 C2CD2L CASC3 CAV2 CCDC142 CEP20 CGN CHRNB1 CLTA COL5A2 DCPS ELAVL1 FKBPL FOXG1 FOXJ2 FOXK2 FTH1 GADD45B H2AC8 HLA-B IGFBP3 KHDRBS1 KHDRBS3 KIF3C MKRN3 MOCS3 MTCL1 MTG1 NCAPD2 P4HB PADI1 PCDHB11 PI4K2A POFUT2 PPP1R3C PPRC1 PRKAR2B RGS12 ROBO4 RRAD SFT2D3 SMKR1 SORL1 SURF6 SYNM TAF4 TGM1 UBXN2A UCN UPK3BL2 URGCP ZNF486

Column: msphere.00110-25-s0007.pdf-64-SMG5
Genes (61): ADCY7 AQP11 ARF3 BATF3 C1R C21orf58 CDPF1 CNTNAP1 CORO6 DBF4B DHCR7 DOCK3 EEPD1 ENO1 ERAL1 FBXO31 FGFR1 FRZB GABARAP GALM GRHPR HFE HIVEP3 KCTD1 KLF5 LPCAT3 LSM10 LSS MAML1 MFN2 MRPS18B MTG2 NAPRT NDUFC2 NHP2 NUTM2E PCDHGA10 PCDHGA6 PIGT PKM PTTG1IP SCLY SERINC2 SKP2 SLC12A8 SLITRK3 SMAD7 TCAF2 TENM2 TLL1 TMEM40 TUB TUBGCP6 UBALD2 VAMP5 WBP1L WWC3 ZDHHC16 ZNF513 ZNF70 ZNF76

Column: msphere.00110-25-s0007.pdf-66-MMACHC
Genes (57): ACTR1A ADCY6 ANXA6 AP4S1 ATOSB AXIN2 BAMBI CACNB1 CPNE7 CUTA DHX16 DMAC1 DUSP19 EEF2K EID2B ERGIC1 FAM161B FNBP1 HNRNPAB LOXL2 LOXL3 LTBP3 MAGED2 MED9 MZT1 NOL12 NPLOC4 NR1D1 NUDT1 ORMDL3 PBX2 PCDHB10 PDAP1 PGAP2 PIGZ PKP2 POLG PSENEN PYM1 RGS9 RHBDF1 RPS19 SH3BP2 SLC25A33 SMARCD1 SOX4 TIE1 TMEM147 TMEM169 TMEM53 TOR3A TRUB2 TSPAN14 VKORC1 WDR54 ZGLP1 ZNRF1

Column: msphere.00110-25-s0007.pdf-67-RCAN3
Genes (62): ABCC1 ABCC6 ANAPC11 ARRDC2 BCL7B BMP4 C1orf226 CCDC157 CDK4 CHRAC1 CLPB DCAKD DIO2 DLG4 DPH1 EIF4H FAHD2B FANCG FN3KRP GORASP1 GXYLT2 H2BC8 HDAC6 HEBP1 HOXB7 IGHMBP2 ILF3 KIRREL1 KLC4 MAFG MAN2A2 MINDY1 MISO1 MOCS1 NOL3 NOL9 PCDH18 POU3F2 PRMT7 PRPF6 RAB5IF RAP1GAP2 RASSF4 RCC1 RELT RNASEH2A SARDH SGF29 SLC45A4 STK10 SUGP1 SYNE3 SYT17 TCN2 TGIF2 TP53INP2 TPI1 TPRG1L UBQLN4 USB1 WWP2 ZFP36L2

Column: msphere.00110-25-s0007.pdf-68-H2AC17
Genes (64): ABT1 ADO ARAP3 ARFRP1 ARPC4 C12orf43 CBR3 CDC37 CGAS COG8 CREB3 CTSA DHRS11 EID2 EMC8 F8A1 FBXL8 GFOD2 GMPPA GREB1 H2AC7 HELZ2 HPCAL1 HTRA2 IFI30 IFT27 ILRUN KDM5C KIFC2 KRT7 LHX9 MAGEF1 MAP3K3 MEGF10 METTL25B MRPS16 MYL6B NDUFAF8 NR1H3 PADI3 PIGX PKD1L2 POMT1 PPP5C PRMT1 PRPF19 RANGRF RETREG3 RNASEK RPS6KL1 SARM1 SHMT1 SHOC1 SLC2A1 SMG9 SNAPC4 SSPN SURF1 TCF19 TNPO2 TUBB6 TUSC2 XKR8 ZNF341

Column: msphere.00110-25-s0007.pdf-69-DNAJB5
Genes (60): ACOT2 AP1M2 BRD1 BUB1B-PAK6 C10orf62 CALHM5 CHCHD5 CHST2 CRY2 CSNK1D DENND2A DYSF EGR1 EHD4 EIF4EBP1 EMILIN2 FAM174A FANCF FAXC FIBP GCN1 H1-0 H2BC3 H2BC7 IDH3G LOC102724159 LOXL4 MAGED1 MGLL MRAS MRPL57 MZF1 NAA38 NCKIPSD NLE1 OAF PDLIM1 PGGHG PIGS PMF1 PML PPP1R13B RGS3 RNF227 SENP3 SIAH3 SIN3B SLC1A2 SLC2A10 SNRPN TARS2 THPO THTPA TMEM205 TMEM219 TOGARAM2 TPRA1 TUFT1 WDR6 ZC3H12A

Column: msphere.00110-25-s0007.pdf-70-STARD8
Genes (54): ACADVL ACSF3 ADD1 AGBL5 ALG1 ARFGAP2 ARSL B4GALT3 BSN CCDC167 COQ8A CPT2 DAXX DDX39A DIP2C DXO ECM1 ERI3 FAHD1 FAM13C FBLN5 FRS3 GPLD1 GUCY1A2 H2BC9 H4C15 HDDC3 HLA-E HYAL1 INPP5A JCAD L3MBTL2 LRATD1 LRPAP1 NAXE NDE1 NSMCE3 PMPCA PNRC1 PPAN PRKRIP1 PRR11 RAET1G RIOX1 RTL6 SFXN3 SMUG1 TANGO2 TBC1D2 TLN1 TOMM40L TXLNA WDR55 WDR83

Column: msphere.00110-25-s0007.pdf-71-RPS9
Genes (64): ACAA1 ADCY3 ALG12 AMOT B3GNT9 CBS CDCA5 CDH6 CDKN1B CEBPZOS CEP68 CKAP4 CROCC DDIT4L DLX1 E2F4 ENGASE FCSK GPR4 GTPBP1 H2AC6 H2BC12L H2BC26 HOXA5 IBA57 IRS1 ITGA3 KDM8 KIFC1 MAN2B2 MDC1 MFGE8 MTLN MYO9B OGG1 PCDHGB7 PEF1 PGPEP1 PLD2 PPP6R2 PRDX5 PWP2 PXDN RBCK1 RGP1 RRP1 SEC16A SLC25A35 SMARCD2 SSBP3 STEAP3 STING1 STK35 TBCD TGFB3 TMEM177 TMOD1 TRIM16 TRIM26 TTPA VARS2 XXYLT1 ZMIZ2 ZNF71

Column: msphere.00110-25-s0007.pdf-72-TXN2
Genes (60): ABCA7 ABHD12 ACP2 ADM AFAP1L2 ALDH5A1 ANGPTL2 B4GALNT1 BCL7A BRI3BP C19orf47 CAMKK1 CCS CDAN1 CENPT CHRNA7 CPSF4 DBNL DNAJB12 DPF2 EHD3 EXOSC6 FRAT2 GLIPR2 GNA12 GTF3C1 HINT2 HOXB2 JPT1 KCNH7 LENG1 LRSAM1 MAU2 MCAT MRPL37 MRPS24 NAIF1 NDRG1 NUDC NUTM2A PRICKLE1 RALY RBM15B REXO4 RRP12 S100A3 SFXN5 SH3BGRL3 SHMT2 SLC29A1 SLC41A3 SNURF TMBIM1 TPD52L2 TRIM3 TTC7A TUBB VAC14 VGLL2 YIPF3

Column: msphere.00110-25-s0007.pdf-73-NUTM2B
Genes (61): ABR ALKBH6 ANKRD13D ARHGAP27 ASMTL C9orf40 CITED2 CUL7 DHRS4L2 DMAP1 DOC2A EIF6 EPAS1 EXTL3 FAABTP FLVCR2 GALNS GATA3 GGA1 H2AJ H4C13 HSD17B10 HSD17B14 JRK LOC102723475 LOC102724334 LRRC46 LSM14B MYDGF NANOS1 NT5C3B NUMA1 PEX39 PHF23 PNMA1 PNPO PRICKLE4 PRRC2B RAB32 RTL10 SAP30 SCNN1A SH3RF3 SLC29A2 SMYD5 SNRPA SNX33 SPRYD3 SUMF2 TBCC TCF25 TEX261 TJAP1 TMEM198 TRAP1 UBOX5 UBXN1 WDR5 YKT6 ZMIZ1 ZNF710

Column: msphere.00110-25-s0007.pdf-74-MAP2K6
Genes (62): AACS ACOX3 ALDH1B1 AP5S1 AVPI1 CDK2AP1 CNNM3 CRELD2 CTDSP2 DNASE2 DNMT3A DRG2 DVL3 ECHS1 EGLN3 EHBP1L1 EMC9 EXOC7 FOLR1 FOXC1 GDI1 GEMIN7 INPP5K ISL2 JTB LPCAT1 LRRC8E MAGED4 MAGED4B MAP3K14 MAP6D1 MAVS MZT2A NFKBID NUAK2 PACS1 PAGR1 PCDHGB2 PCED1A PCIF1 PFN1 PHB2 PLXNA3 POLR2A POLR2I PPM1M PRDM11 PSMB10 RABGGTA RHBDF2 RTL8A SELENOW SEMA4B SIRPA SLC38A5 SLX4 SREBF2 TADA2B TMEM179B WDR13 WDR90 ZNHIT1

Column: msphere.00110-25-s0007.pdf-75-DAAM2
Genes (59): ACOT11 AIFM2 AP2M1 ASIC1 BOC CCDC107 CLPTM1L COLEC12 CRTC2 DEAF1 DENND4B DNPEP EEF1AKMT4 FADS2 FMNL1 H4C14 HAUS7 HEXD HOXB4 IL6R INAVA IPO13 IRX3 IVD JUN KAT2A KXD1 LY6K MAEA MAMSTR MAPK8IP3 MDH2 NBEAL2 NOL6 NRBP2 NTMT1 OR1F1 PIAS3 PKNOX2 PLOD1 PLPPR4 PRRG4 RDH13 RNF31 RPP25L RPTOR SPATA2 TLNRD1 TMEM143 TMEM203 TMEM63B TMEM79 TNFAIP2 TSLIG3C TTC38 TYSND1 WDR46 ZBTB48 ZSWIM9

Column: msphere.00110-25-s0007.pdf-76-CCDC137
Genes (64): AHCY AMIGO1 ARHGEF25 ARID3A AUP1 BDKRB1 CD2BP2 CHFR CNNM4 COMMD4 COTL1 CYP26B1 DHRS4 DLG5 DNAJC22 DPH2 DTWD2 ELL F8A3 FKBP10 GALE GPATCH3 GRB2 GTF2IRD1 H4C3 HPS1 IQSEC2 IRF5 KRT18 MRPL34 MRPS18A MRPS2 NADK NAGA NRXN2 OAZ2 PANK4 PCSK9 PLEKHG5 PPARD PROSER2 PRRT1 RAC2 RAD9A RNASEH2C RNPEP RNPS1 SDC2 SEPTIN4 SHC1 SLC4A3 SPOUT1 STOML2 THAP11 TMEM223 TMUB2 TNIP2 TSHZ1 TSPYL1 TUBA4A TUBG1 VPS37B WASF2 ZFAND2B
